Paper: PMC12371199
Gene lists read by software from the paper's tables and supplementary files (Rummagene). Names were converted to human gene symbols, whatever the organism studied; row order is not kept.

Column: MCO2-6-e70332-s001.docx-4-Gene
Genes (7): ABCB1, ABCG2, CD276, MET, MYC, POU5F1, PROM1
